Paper: PMC6364222
Gene lists read by software from the paper's tables and supplementary files (Rummagene). Names were converted to human gene symbols, whatever the organism studied; row order is not kept.

Column: etm-17-03-2113.nxml--Gene
Caption: genotypes obtained for each method were the ‘TFall’ group, which are shown in Tables III–**V**  The best genotypes ‘TFall’ group on day 7EP300SOX9ESR1EGR1CREBBPFOXJ3IKZF2FOSNR3C1ZNF281
Genes (10): BARHL1, CNOT8, ELF4, FOXD3, HOXA7, ISX, MYCN, NFIB, NRF1, RAX

Column: etm-17-03-2113.nxml--Gene_1
Caption: genotypes obtained for each method were the ‘TFall’ group, which are shown in Tables III–**V**  The best genotypes ‘TFall’ group on day 7EP300SOX9ESR1EGR1CREBBPFOXJ3IKZF2FOSNR3C1ZNF281
Genes (9): ANKRD22, CTBP1, HMGN1, HOPX, NCOA6, PLEK2, SLA2, SP1, TOB1

Column: etm-17-03-2113.nxml--Gene_2
Caption: genotypes obtained for each method were the ‘TFall’ group, which are shown in Tables III–**V**  The best genotypes ‘TFall’ group on day 7EP300SOX9ESR1EGR1CREBBPFOXJ3IKZF2FOSNR3C1ZNF281
Genes (10): CREBBP, EGR1, EP300, ESR1, FOS, FOXJ3, IKZF2, NR3C1, SOX9, ZNF281
